Paper: PMC11808150 (part 4 of 4)
Gene lists read by software from the paper's tables and supplementary files (Rummagene). Names were converted to human gene symbols, whatever the organism studied; row order is not kept.

Column: Table5.xlsx-Table_S5B-Live_DEGs_EE2_250nmol-Human_gene_stable_ID
Genes (1450): A1CF, A2M, A2ML1, AAMP, AASS, ABAT, ABCA1, ABCA4, ABCB11, ABCC11, ABCD2, ABCG5, ABHD12B, ABHD17C, ABHD2, ABHD3, ABI3BP, ABITRAM, ABT1, ACAA2, ACBD7, ACER2, ACLY, ACMSD, ACO1, ACOT11, ACOX1, ACP2, ACSBG2, ACSL1, ACVR2A, ACVR2B, ADA2, ADAD2, ADAM21, ADAM9, ADAMTS13, ADAMTS16, ADAMTS2, ADAMTSL1, ADCY6, ADGRA2, ADGRA3, ADH1B, ADIPOR2, ADRB2, ADSS1, AFAP1L1, AFF1, AFG2A, AGFG2, AGO3, AGPAT2, AGPAT3, AGT, AGXT, AHSA1, AHSG, AIFM2, AIG1, AIMP1, AK6, AKAP13, AKR1C2, AKR1E2, AKR7L, ALDH18A1, ALDH1L1, ALDH2, ALDH5A1, ALDH8A1, ALDOB, ALG11, AMBP, AMDHD1, AMPD2, ANGPTL1, ANGPTL2, ANGPTL3, ANKFY1, ANKH, ANKRD1, ANKRD13C, ANKRD22, ANKZF1, ANO4, ANXA13, ANXA6, AOX1, AP1B1, AP3M1, AP3S1, APCS, APOA1, APOB, APP, AQP12B, AQP5, AR, ARCN1, ARF5, ARFGAP1, ARFGAP3, ARG1, ARHGAP5, ARHGEF17, ARHGEF26, ARHGEF39, ARID3B, ARL1, ARL14EP, ARL8B, ARRDC3, AS3MT, ASMTL, ASPDH, ASS1, ASTN2, ATG12, ATG13, ATG4B, ATP13A3, ATP2C1, ATP7B, ATP8A2, ATPAF2, ATRN, ATXN1, AXIN2, B3GALT1, B3GNT2, B3GNT8, B4GALT1, B4GALT2, B4GALT5, B4GALT7, BACE1, BAIAP2, BAIAP2L1, BCKDK, BCL2, BCL2L13, BCL3, BCO2, BCOR, BEND7, BEST3, BET1L, BHLHA15, BHLHE40, BKGD, BLTP3B, BLZF1, BMP1, BNIP1, BOK, BPNT1, BRF1, BRF2, BRIX1, BRPF3, BTBD7, BTD, BTG3, BUD23, BYSL, C11orf98, C12orf57, C16orf96, C1GALT1C1, C1orf116, C3, C4A, C5orf34, C6orf58, C8B, C8orf76, C9, C9orf85, CA4, CACNA1A, CAD, CADM1, CAMK2D, CAMSAP1, CANT1, CAPN11, CAPN9, CARHSP1, CARNMT1, CASP6, CAT, CAVIN3, CBLN3, CC2D1B, CCDC149, CCDC25, CCDC39, CCDC43, CCDC59, CCDC77, CCDC90B, CCND1, CCNF, CCNI, CCSER2, CCT2, CD302, CD38, CDC7, CDCA5, CDH4, CDK5RAP3, CDK7, CDKL5, CDKN1B, CDKN1C, CDON, CDR2, CDR2L, CEMIP, CEP120, CEPT1, CERS1, CERS2, CERT1, CES3, CES5A, CETP, CFI, CGN, CHCHD5, CHEK2, CHID1, CHKB, CHLSN, CHPT1, CHST13, CIAO3, CIC, CIDEC, CISH, CITED4, CKS1B, CLCN3, CLDN10, CLDN15, CLEC14A, CLIC4, CLK2, CLNS1A, CMAS, CMSS1, CNKSR1, CNNM4, CNOT6L, COA5, COBL, COG1, COL13A1, COMT, COMTD1, COPB1, COPB2, COPE, COPG2, COPZ2, CORO2A, COX4I2, CP, CPA6, CPAP, CPN1, CPNE3, CPNE6, CPNE8, CPT1B, CPT2, CPTP, CPZ, CRB2, CREB1, CREB5, CRELD2, CROT, CRTAP, CRYBG1, CRYBG2, CSDE1, CSF3, CSMD3, CSRNP1, CTDSPL2, CTNNB1, CTPS1, CTU2, CUEDC1, CXXC5, CYB561D2, CYB5D2, CYP17A1, CYP27B1, CYP3A5, CYP46A1, CYP4V2, CYP4X1, CYTH1, CYTH3, DAG1, DAGLA, DBF4, DBN1, DBNDD1, DCBLD2, DCPH1, DCTD, DCXR, DDAH2, DDB2, DDC, DDIT3, DDX10, DDX18, DDX27, DDX47, DDX49, DDX54, DDX56, DDX6, DEF8, DENND4A, DENND4C, DEPTOR, DGAT1, DGAT2, DGKI, DHCR7, DHDDS, DHFR, DHH, DHRS1, DHRS9, DHX15, DIABLO, DIMT1, DIP2A, DLG2, DLG5, DMD, DMGDH, DNAJB12, DNAJB2, DNAJB5, DNAJC22, DNAL4, DNMT3A, DNTTIP2, DOCK3, DOCK9, DOK2, DOLK, DPF3, DPH6, DPM1, DPM2, DPYS, DR1, DRC7, DRG2, DSE, DTNBP1, DTWD1, DTX4, DUS1L, DUSP4, DUSP7, DYNC1I2, DYNLL1, DYNLL2, DZIP3, EBNA1BP2, ECI2, EDEM2, EEPD1, EGFR, EGR4, EHHADH, EIF1, EIF2A, EIF3J, EIF4A2, EIF4E, EIF4EBP1, EIF5, ELAC2, ELAPOR2, ELAVL1, ELOA2, ELOF1, ELOVL3, ELP1, ELP6, EMC8, EML4, ENDOD1, ENDOG, ENDOV, ENPP1, ENPP2, ENTPD2, EPB41L2, EPB41L5, EPHX2, EPHX3, EPN3, EPO, EPS8L1, EPS8L2, EPS8L3, ERBB2, ERBB4, ERF, ERGIC1, ERICH3, ERLEC1, ERO1B, ERRFI1, ESR1, ESR2, ETNPPL, EXOSC2, EXOSC5, EXOSC9, EXT1, EZH1, F10, F13B, F5, F7, F9, FAAH2, FABP12, FABP6, FAM110A, FAM110C, FAM111A, FAM114A2, FAM133B, FAM20A, FAM20B, FAM20C, FAM3A, FAM53B, FAM53C, FANCE, FANCI, FAT1, FAXDC2, FBL, FBLN5, FBXO32, FBXO43, FDXR, FETUB, FGD6, FGF5, FGFR3, FGGY, FHL1, FICD, FILIP1L, FKBP11, FKBP14, FKBP9, FLI1, FLNB, FLRT2, FLRT3, FLT1, FLVCR2, FN1, FNBP1L, FNDC7, FOLH1, FOS, FOSL1, FOSL2, FOXJ3, FOXO1, FOXRED1, FPGS, FPGT, FPGT-TNNI3K, FRZB, FST, FTCD, FTSJ1, FTSJ3, FURIN, FYN, FZD8, FZD9, G6PD, GADD45A, GALE, GALNT16, GALNT2, GAMT, GAPDH, GAR1, GARRE1, GBE1, GBGT1, GCC1, GCNA, GDNF, GDPD4, GDPD5, GEMIN6, GFRA1, GFRA4, GGCX, GLCCI1, GLCE, GLUD1, GLYCTK, GMNN, GMPPA, GNAI2, GNB4, GNE, GNL3, GNL3L, GOLT1B, GORAB, GORASP1, GORASP2, GOSR1, GPAT3, GPC1, GPC4, GPC5, GPC6, GPD1, GPD1L, GPHN, GPN3, GPR180, GPR78, GPT, GPX3, GRAMD2A, GRAMD4, GRIK4, GRINA, GRIP2, GRM3, GRWD1, GSDME, GSK3B, GSN, GSPT1, GSTCD, GSTT2B, GUCA1C, GUSB, GYS1, H6PD, HAAO, HABP2, HACD3, HACL1, HAO1, HAO2, HARS2, HAUS2, HDAC4, HEATR3, HECTD4, HEPACAM2, HGH1, HIPK3, HIVEP1, HMGCR, HNF1A, HNF4A, HNF4G, HNMT, HOGA1, HOMER2, HOOK1, HPDL, HPSE, HPSE2, HS3ST3A1, HS3ST6, HSD11B2, HSD17B7, HSP90AA1, HSPA8, HSPB6, HSPBAP1, HSPBP1, HYCC2, HYKK, HYPK, IBTK, ICAM3, ICE1, IDH2, IER2, IFFO1, IFT20, IGDCC4, IGF2, IGFALS, IGFBP1, IGFBP2, IL12RB1, IL18R1, IMMP1L, IMMP2L, IMP3, INF2, INHBA, INPP5J, INSIG1, INSR, IPO13, IPO4, IQCB1, IQGAP2, IQSEC1, IREB2, IRF2BP1, IRF2BP2, IRS4, ISCA2, ITIH2, ITIH3, ITPK1, ITPKB, IVNS1ABP, IYD, JARID2, JMJD1C, JMJD6, JMY, KAZN, KCNF1, KCNG3, KCNJ14, KCNJ16, KCNV1, KDF1, KDM4C, KDM6B, KDSR, KGD4, KIAA0930, KIAA1549L, KIF18A, KIF1C, KIF25, KIRREL3, KIT, KLC2, KLC3, KLF16, KLHL24, KLHL25, KLHL32, KLHL41, KMO, KMT2E, KMT5C, KNL1, KTI12, LAPTM4B, LARGE2, LAYN, LCAT, LCTL, LDB3, LGI2, LHPP, LIG3, LIMK2, LIN52, LINC02210-CRHR1, LINGO4, LIPC, LIPE, LLGL2, LMBR1L, LONRF2, LONRF3, LPAR6, LPCAT4, LPIN1, LPL, LRCH1, LRMDA, LRP2, LRRC24, LRRC42, LRRC8A, LSAMP, LSG1, LSM10, LSM6, LSR, LTF, LUZP1, LY9, LYAR, LYPD1, MAD2L1, MAFB, MAFF, MAGED4B, MAMSTR, MAOB, MAP2K6, MAP3K11, MAP3K21, MAP3K5, MAP6D1, MAPK14, MAPK15, MAPK7, MAPK8, MAPK8IP2, MAPKAPK5, MARK2, MAT2A, MATCAP2, MBLAC1, MC4R, MCTP1, MCTS1, MCU, MDH1, MED13, MED24, METAP1D, METTL22, METTL23, MFAP4, MFHAS1, MGA, MGAM2, MGAT1, MGAT4B, MIB2, MICAL2, MID1, MID1IP1, MIDEAS, MIDN, MIS12, MKX, MLXIPL, MMP10, MMP14, MMP20, MND1, MOCS1, MOGAT1, MORC2, MORC3, MOV10, MPC2, MPP2, MPRIP, MRPL22, MRPL32, MRPL34, MRPL40, MSI1, MSI2, MST1, MST1R, MTA3, MTAP, MTF1, MTHFD1, MTHFR, MTSS1, MTUS1, MYBBP1A, MYBPC2, MYC, MYCBP, MYCL, MYLIP, MYO10, MYO1B, MYO1D, MYO5A, MYO5C, MYO9B, N4BP3, NAA10, NAB1, NACC1, NACC2, NAT8, NAV2, NBEA, NCAPD2, NCAPG, NCDN, NCF2, NCF4, NCOA2, NCOA4, NCOR1, NDEL1, NDFIP2, NDRG1, NDRG2, NDST1, NDUFC2-KCTD14, NDUFV1, NECTIN1, NEDD4, NENF, NEURL4, NFIB, NFIL3, NFIX, NHP2, NHS, NID1, NIFK, NIPAL4, NKAPL, NME4, NMT2, NOB1, NOC4L, NOL12, NOL7, NOP10, NOP16, NOP2, NOP53, NPC1L1, NPM1, NR1H3, NR1I3, NR3C1, NR3C2, NRXN1, NRXN2, NSA2, NSF, NSG2, NSL1, NSUN2, NT5C3A, NTM, NTN1, NTNG2, NTRK1, NUBPL, NUDCD1, NUDCD2, NUDT2, NUDT4B, NUMB, NUP37, NUP54, NXF3, NXPE3, OAF, OARD1, OCEL1, ODC1, ONECUT1, OPTN, OSBPL5, OSBPL9, OXSM, P2RY1, P2RY6, PABPN1L, PAFAH1B1, PAM, PAQR9, PARPBP, PARS2, PAWR, PC, PCDHAC2, PCSK5, PCSK7, PCYT2, PDAP1, PDCD6, PDE10A, PDE8B, PDE9A, PDGFB, PDK2, PDLIM5, PER2, PES1, PFDN1, PFKFB1, PFN1, PGAM4, PGLYRP2, PGM3, PGRMC1, PHACTR1, PHF10, PHF11, PHGDH, PHKA1, PHKA2, PHLDB3, PHYHD1, PHYKPL, PI4K2B, PICALM, PIGF, PIGH, PIK3CB, PIK3R1, PIK3R5, PIM3, PIPOX, PISD, PITPNB, PITPNM2, PLA2G4C, PLA2G7, PLAAT2, PLCB1, PLCL2, PLD1, PLEKHA5, PLEKHF2, PLEKHG7, PLEKHH3, PLEKHJ1, PLGLB1, PLIN2, PLOD1, PLPP1, PLPP2, PLPP5, PLPP6, PLTP, PLVAP, PLXNA2, PLXNB1, PLXNB2, PMEPA1, PMS2, PNLIPRP3, PNP, PNPLA7, PODN, POLG, POLR1D, POLR1E, POLR2K, POLR2L, POLR3H, POMZP3, POP4, PPARG, PPARGC1B, PPDPFL, PPEF1, PPFIBP1, PPIAL4E, PPP1R2, PPP1R26, PPP1R3G, PPP1R8, PPP2R2C, PRAG1, PRG4, PRKAA1, PRKAB1, PRKACG, PRKAG3, PRKCA, PRKCE, PROS1, PRPF31, PRRC1, PRRC2C, PSD, PSKH1, PSMC3IP, PSMD6, PSME3, PSMG1, PSMG3, PTDSS2, PTER, PTGES3, PTK7, PTPRD, PTPRF, PTPRK, PTPRS, PTRH2, PUM3, PUS10, PUS7, PVALB, PXMP2, PXYLP1, PYCR2, PYGL, QKI, QPCT, QSOX1, QTGAL, R3HCC1L, RAB11FIP3, RAB11FIP4, RAB15, RAB27A, RAB3IP, RAB9B, RABGAP1L, RAD54L2, RAF1, RANBP3, RAP1GAP, RAPGEF1, RAPGEF6, RAPGEFL1, RAPH1, RASA3, RASSF10, RBP2, RBPJ, RBPMS, RC3H1, RCC1L, RDH10, RDH8, RECQL4, RECQL5, REST, RETSAT, REV3L, RFK, RGS22, RHBDF2, RHOU, RILP, RIN2, RINT1, RIOX1, RIPK4, RIPPLY2, RMND1, RNF115, RNF122, RNF128, RNF130, RNF146, RNF157, RNF19B, RNPC3, ROBO1, ROBO2, ROCK2, ROR1, RORA, RPA2, RPF1, RPF2, RPL7L1, RPP25L, RPS6KL1, RRAGD, RRP36, RRP7A, RRS1, RSAD1, RSL1D1, RSPH6A, RTN1, RTN3, RTRAF, RUSF1, RUVBL2, SACK1E, SACK1H, SALL1, SAMD4A, SARS1, SART1, SART3, SATB2, SAYSD1, SBNO2, SCAP, SCCPDH, SCRIB, SCRN2, SCYL1, SDAD1, SDC2, SDC4, SDF4, SDR16C5, SEC13, SEC16B, SEC22B, SEC61G, SELENBP1, SELENOI, SELENOP, SEMA4C, SEMA4G, SEPHS1, SERPINA4, SERPINB8, SERPIND1, SERPINF1, SERPINF2, SERPING1, SETSIP, SFR1, SFXN2, SGK2, SH3TC1, SHMT2, SHOC2, SHROOM2, SIAE, SIK2, SIPA1L2, SIPA1L3, SIRAL1, SIRT5, SLC12A4, SLC12A7, SLC12A9, SLC16A1, SLC16A13, SLC16A5, SLC16A6, SLC17A9, SLC19A1, SLC19A3, SLC20A1, SLC22A16, SLC22A17, SLC22A23, SLC24A5, SLC25A1, SLC25A10, SLC25A12, SLC25A29, SLC25A33, SLC25A36, SLC25A38, SLC25A6, SLC27A1, SLC27A6, SLC28A2, SLC29A1, SLC2A2, SLC2A3, SLC2A5, SLC2A9, SLC35D1, SLC35F2, SLC37A2, SLC37A4, SLC38A10, SLC38A3, SLC38A4, SLC39A13, SLC39A14, SLC39A4, SLC3A1, SLC43A1, SLC45A3, SLC47A2, SLC4A2, SLC4A7, SLC50A1, SLC5A10, SLC66A3, SLC67A1, SLC6A6, SLC6A9, SLC75A1, SLC7A1, SLC7A2, SLC7A3, SLC9A7, SLC9B2, SLCO2A1, SLMAP, SMAD3, SMAP1, SMARCD3, SMCO4, SMIM19, SMYD4, SMYD5, SNAPC4, SNRPA1, SNRPE, SNTA1, SNTB2, SNU13, SNX17, SNX20, SNX8, SOAT1, SOCS2, SOD3, SOX9, SP3, SPATA13, SPATS2, SPDL1, SPIRE1, SPOCK2, SPRED1, SPTBN2, SRA1, SREBF1, SREBF2, SRM, SRP14, SRP19, SRP72, SRRD, SRSF3, SRSF8, SSB, SSBP3, SSTR2, SSX2IP, ST3GAL2, ST3GAL5, ST6GAL2, STAC3, STAP2, STARD13, STAT3, STAT5A, STAU2, STIP1, STK26, STRIP2, STRN, STS, STX18, STXBP6, SUDS3, SUGCT, SULT1A4, SULT1C4, SUMO4, SURF1, SUSD6, TACR1, TAGLN3, TANC1, TANC2, TATDN3, TBC1D15, TBC1D32, TBL1XR1, TBL3, TCEANC2, TCF4, TCIM, TCTN2, TEAD1, TEF, TENT4A, TENT4B, TENT5A, TENT5B, TERF2IP, TEX264, TFRC, TGFBR1, THAP9, THG1L, THNSL2, THOP1, THPO, THRB, THSD1, THUMPD3, TICAM2, TIMM29, TINF2, TIPE1, TKFC, TLCD3A, TMA16, TMED5, TMEM135, TMEM167A, TMEM167B, TMEM183A, TMEM198, TMEM208, TMEM229A, TMEM230, TMEM263, TMEM45A, TMEM59, TMEM62, TMEM63B, TMEM68, TMEM82, TMEM86B, TMEM87B, TMPRSS2, TMT1A, TMTC2, TMX2, TNFAIP2, TNFRSF19, TOB1, TOM1, TOM1L2, TOMM70, TOP3B, TOX3, TP53BP1, TP53I11, TP53INP1, TPST1, TRAIP, TRAM2, TRAPPC6A, TRIB1, TRMT1, TRMT11, TRMT13, TRMT2A, TRNAU1AP, TRPC7, TRUB2, TSC2, TSKU, TSLIG3A, TSPAN15, TSPAN8, TSR1, TSR2, TTC14, TTC27, TTC31, TTC38, TTLL12, TTPAL, TTYH2, TVP23C-CDRT4, TXNRD1, TYMS, UBA5, UBAC2, UBALD1, UBFD1, UBL3, UBR3, UBXN2A, UCP1, UGP2, UGT1A1, UGT3A1, UMODL1, UMPS, UNG, UPB1, UPP1, URAD, USE1, USP14, USP53, UTP11, UTP3, UTP4, VANGL2, VARS1, VASH1, VASN, VCAM1, VEGFA, VEGFB, VEGFC, VIPR2, VPS13C, VPS13D, VPS45, WARS2, WASF1, WDR12, WDR36, WDR55, WDR77, WDR81, WFDC6, WHR1, WIPI1, XDH, XKR6, XPO4, XPR1, XTBD1, XYLB, YIPF1, YIPF2, YPEL1, YPEL5, ZBTB4, ZBTB49, ZC3H12B, ZC3H15, ZCCHC4, ZFC3H1, ZFHX4, ZFP92, ZFPL1, ZFYVE1, ZFYVE28, ZFYVE9, ZMIZ1, ZNF107, ZNF207, ZNF593, ZNHIT2, ZNHIT3, ZRANB2, ZSWIM5, ZSWIM6, ZXDB

Column: Table5.xlsx-Table_S5B-Live_DEGs_EE2_250nmol-Human_gene_name
Genes (1452): A1CF, A2M, A2ML1, AAMP, AASS, ABAT, ABCA1, ABCA4, ABCB11, ABCC11, ABCD2, ABCG5, ABHD12B, ABHD17C, ABHD2, ABHD3, ABI3BP, ABITRAM, ABT1, ACAA2, ACBD7, ACER2, ACLY, ACMSD, ACO1, ACOT11, ACOX1, ACP2, ACSBG2, ACSL1, ACVR2A, ACVR2B, ADA2, ADAD2, ADAM21, ADAM9, ADAMTS13, ADAMTS16, ADAMTS2, ADAMTSL1, ADCY6, ADGRA2, ADGRA3, ADH1B, ADIPOR2, ADRB2, ADSS1, AFAP1L1, AFF1, AFG2A, AGFG2, AGO3, AGPAT2, AGPAT3, AGT, AGXT, AHSA1, AHSG, AIFM2, AIG1, AIMP1, AK6, AKAP13, AKR1C2, AKR1E2, AKR7L, ALDH18A1, ALDH1L1, ALDH2, ALDH5A1, ALDH8A1, ALDOB, ALG11, AMBP, AMDHD1, AMPD2, ANGPTL1, ANGPTL2, ANGPTL3, ANKFY1, ANKH, ANKRD1, ANKRD13C, ANKRD22, ANKZF1, ANO4, ANXA13, ANXA6, AOX1, AP1B1, AP3M1, AP3S1, APCS, APOA1, APOB, APP, AQP12B, AQP5, AR, ARCN1, ARF5, ARFGAP1, ARFGAP3, ARG1, ARHGAP5, ARHGEF17, ARHGEF26, ARHGEF39, ARID3B, ARL1, ARL14EP, ARL8B, ARRDC3, AS3MT, ASMTL, ASPDH, ASS1, ASTN2, ATG12, ATG13, ATG4B, ATP13A3, ATP2C1, ATP7B, ATP8A2, ATPAF2, ATRN, ATXN1, AXIN2, B3GALT1, B3GNT2, B3GNT8, B4GALT1, B4GALT2, B4GALT5, B4GALT7, BACE1, BAIAP2, BAIAP2L1, BCKDK, BCL2, BCL2L13, BCL3, BCO2, BCOR, BEND7, BEST3, BET1L, BHLHA15, BHLHE40, BKGD, BLTP3B, BLZF1, BMP1, BNIP1, BOK, BPNT1, BRF1, BRF2, BRIX1, BRPF3, BTBD7, BTD, BTG3, BUD23, BYSL, C11orf98, C12orf57, C16orf96, C1GALT1C1, C1orf116, C3, C4A, C5orf34, C6orf58, C8B, C8orf76, C9, C9orf85, CA4, CACNA1A, CAD, CADM1, CAMK2D, CAMSAP1, CANT1, CAPN11, CAPN9, CARHSP1, CARNMT1, CASP6, CAT, CAVIN3, CBLN3, CC2D1B, CCDC149, CCDC25, CCDC39, CCDC43, CCDC59, CCDC77, CCDC90B, CCND1, CCNF, CCNI, CCSER2, CCT2, CD302, CD38, CDC7, CDCA5, CDH4, CDK5RAP3, CDK7, CDKL5, CDKN1B, CDKN1C, CDON, CDR2, CDR2L, CEMIP, CEP120, CEPT1, CERS1, CERS2, CERT1, CES3, CES5A, CETP, CFI, CGN, CHCHD5, CHEK2, CHID1, CHKB, CHLSN, CHPT1, CHST13, CIAO3, CIC, CIDEC, CISH, CITED4, CKS1B, CLCN3, CLDN10, CLDN15, CLEC14A, CLIC4, CLK2, CLNS1A, CMAS, CMSS1, CNKSR1, CNNM4, CNOT6L, COA5, COBL, COG1, COL13A1, COMT, COMTD1, COPB1, COPB2, COPE, COPG2, COPZ2, CORO2A, COX4I2, CP, CPA6, CPAP, CPN1, CPNE3, CPNE6, CPNE8, CPT1B, CPT2, CPTP, CPZ, CRB2, CREB1, CREB5, CRELD2, CROT, CRTAP, CRYBG1, CRYBG2, CSDE1, CSF3, CSMD3, CSRNP1, CTDSPL2, CTNNB1, CTPS1, CTU2, CUEDC1, CXXC5, CYB561D2, CYB5D2, CYP17A1, CYP27B1, CYP3A5, CYP46A1, CYP4V2, CYP4X1, CYTH1, CYTH3, DAG1, DAGLA, DBF4, DBN1, DBNDD1, DCBLD2, DCPH1, DCTD, DCXR, DDAH2, DDB2, DDC, DDIT3, DDX10, DDX18, DDX27, DDX47, DDX49, DDX54, DDX56, DDX6, DEF8, DENND4A, DENND4C, DEPTOR, DGAT1, DGAT2, DGKI, DHCR7, DHDDS, DHFR, DHH, DHRS1, DHRS9, DHX15, DIABLO, DIMT1, DIP2A, DLG2, DLG5, DMD, DMGDH, DNAJB12, DNAJB2, DNAJB5, DNAJC22, DNAL4, DNMT3A, DNTTIP2, DOCK3, DOCK9, DOK2, DOLK, DPF3, DPH6, DPM1, DPM2, DPYS, DR1, DRC7, DRG2, DSE, DTNBP1, DTWD1, DTX4, DUS1L, DUSP4, DUSP7, DYNC1I2, DYNLL1, DYNLL2, DZIP3, EBNA1BP2, ECI2, EDEM2, EEPD1, EGFR, EGR4, EHHADH, EIF1, EIF2A, EIF3J, EIF4A2, EIF4E, EIF4EBP1, EIF5, ELAC2, ELAPOR2, ELAVL1, ELOA2, ELOF1, ELOVL3, ELP1, ELP6, EMC8, EML4, ENDOD1, ENDOG, ENDOV, ENPP1, ENPP2, ENTPD2, EPB41L2, EPB41L5, EPHX2, EPHX3, EPN3, EPO, EPS8L1, EPS8L2, EPS8L3, ERBB2, ERBB4, ERF, ERGIC1, ERICH3, ERLEC1, ERO1B, ERRFI1, ESR1, ESR2, ETNPPL, EXOSC2, EXOSC5, EXOSC9, EXT1, EZH1, F10, F13B, F5, F7, F9, FAAH2, FABP12, FABP6, FAM110A, FAM110C, FAM111A, FAM114A2, FAM133B, FAM20A, FAM20B, FAM20C, FAM3A, FAM53B, FAM53C, FANCE, FANCI, FAT1, FAXDC2, FBL, FBLN5, FBXO32, FBXO43, FDXR, FETUB, FGD6, FGF5, FGFR3, FGGY, FHL1, FICD, FILIP1L, FKBP11, FKBP14, FKBP9, FLI1, FLNB, FLRT2, FLRT3, FLT1, FLVCR2, FN1, FNBP1L, FNDC7, FOLH1, FOS, FOSL1, FOSL2, FOXJ3, FOXO1, FOXRED1, FPGS, FPGT, FPGT-TNNI3K, FRZB, FST, FTCD, FTSJ1, FTSJ3, FURIN, FYN, FZD8, FZD9, G6PD, GADD45A, GALE, GALNT16, GALNT2, GAMT, GAPDH, GAR1, GARRE1, GBE1, GBGT1, GCC1, GCNA, GDNF, GDPD4, GDPD5, GEMIN6, GFRA1, GFRA4, GGCX, GLCCI1, GLCE, GLUD1, GLYCTK, GMNN, GMPPA, GNAI2, GNB4, GNE, GNL3, GNL3L, GOLT1B, GORAB, GORASP1, GORASP2, GOSR1, GPAT3, GPC1, GPC4, GPC5, GPC6, GPD1, GPD1L, GPHN, GPN3, GPR180, GPR78, GPT, GPX3, GRAMD2A, GRAMD4, GRIK4, GRINA, GRIP2, GRM3, GRWD1, GSDME, GSK3B, GSN, GSPT1, GSTCD, GSTT2B, GUCA1C, GUSB, GYS1, H6PD, HAAO, HABP2, HACD3, HACL1, HAO1, HAO2, HARS2, HAUS2, HDAC4, HEATR3, HECTD4, HEPACAM2, HGH1, HIPK3, HIVEP1, HMGCR, HNF1A, HNF4A, HNF4G, HNMT, HOGA1, HOMER2, HOOK1, HPDL, HPSE, HPSE2, HS3ST3A1, HS3ST6, HSD11B2, HSD17B7, HSP90AA1, HSPA8, HSPB6, HSPBAP1, HSPBP1, HYCC2, HYKK, HYPK, IBTK, ICAM3, ICE1, IDH2, IER2, IFFO1, IFT20, IGDCC4, IGF2, IGFALS, IGFBP1, IGFBP2, IL12RB1, IL18R1, IMMP1L, IMMP2L, IMP3, INF2, INHBA, INPP5J, INSIG1, INSR, IPO13, IPO4, IQCB1, IQGAP2, IQSEC1, IREB2, IRF2BP1, IRF2BP2, IRS4, ISCA2, ITIH2, ITIH3, ITPK1, ITPKB, IVNS1ABP, IYD, JARID2, JMJD1C, JMJD6, JMY, KAZN, KCNF1, KCNG3, KCNJ14, KCNJ16, KCNV1, KDF1, KDM4C, KDM6B, KDSR, KGD4, KIAA0930, KIAA1549L, KIF18A, KIF1C, KIF25, KIRREL3, KIT, KLC2, KLC3, KLF16, KLHL23, KLHL24, KLHL25, KLHL32, KLHL41, KMO, KMT2E, KMT5C, KNL1, KTI12, LAPTM4B, LARGE2, LAYN, LCAT, LCTL, LDB3, LGI2, LHPP, LIG3, LIMK2, LIN52, LINC02210-CRHR1, LINGO4, LIPC, LIPE, LLGL2, LMBR1L, LONRF2, LONRF3, LPAR6, LPCAT4, LPIN1, LPL, LRCH1, LRMDA, LRP2, LRRC24, LRRC42, LRRC8A, LSAMP, LSG1, LSM10, LSM6, LSR, LTF, LUZP1, LY9, LYAR, LYPD1, MAD2L1, MAFB, MAFF, MAGED4B, MAMSTR, MAOB, MAP2K6, MAP3K11, MAP3K21, MAP3K5, MAP6D1, MAPK14, MAPK15, MAPK7, MAPK8, MAPK8IP2, MAPKAPK5, MARK2, MAT2A, MATCAP2, MBLAC1, MC4R, MCTP1, MCTS1, MCU, MDH1, MED13, MED24, METAP1D, METTL22, METTL23, MFAP4, MFHAS1, MGA, MGAM2, MGAT1, MGAT4B, MIB2, MICAL2, MID1, MID1IP1, MIDEAS, MIDN, MIS12, MKX, MLXIPL, MMP10, MMP14, MMP20, MND1, MOCS1, MOGAT1, MORC2, MORC3, MOV10, MPC2, MPP2, MPRIP, MRPL22, MRPL32, MRPL34, MRPL40, MSI1, MSI2, MST1, MST1R, MTA3, MTAP, MTF1, MTHFD1, MTHFR, MTSS1, MTUS1, MYBBP1A, MYBPC2, MYC, MYCBP, MYCL, MYLIP, MYO10, MYO1B, MYO1D, MYO5A, MYO5C, MYO9B, N4BP3, NAA10, NAB1, NACC1, NACC2, NAT8, NAV2, NBEA, NCAPD2, NCAPG, NCDN, NCF2, NCF4, NCOA2, NCOA4, NCOR1, NDEL1, NDFIP2, NDRG1, NDRG2, NDST1, NDUFC2-KCTD14, NDUFV1, NECTIN1, NEDD4, NENF, NEURL4, NFIB, NFIL3, NFIX, NHP2, NHS, NID1, NIFK, NIPAL4, NKAPL, NME4, NMT2, NOB1, NOC4L, NOL12, NOL7, NOP10, NOP16, NOP2, NOP53, NPC1L1, NPM1, NR1H3, NR1I3, NR3C1, NR3C2, NRXN1, NRXN2, NSA2, NSF, NSG2, NSL1, NSUN2, NT5C3A, NTM, NTN1, NTNG2, NTRK1, NUBPL, NUDCD1, NUDCD2, NUDT2, NUDT4B, NUMB, NUP37, NUP54, NXF3, NXPE3, OAF, OARD1, OCEL1, ODC1, ONECUT1, OPTN, OSBPL5, OSBPL9, OXSM, P2RY1, P2RY6, PABPN1L, PAFAH1B1, PAM, PAQR9, PARPBP, PARS2, PAWR, PC, PCDHAC2, PCSK5, PCSK7, PCYT2, PDAP1, PDCD6, PDE10A, PDE8B, PDE9A, PDGFB, PDK2, PDLIM5, PER2, PES1, PFDN1, PFKFB1, PFN1, PGAM4, PGLYRP2, PGM3, PGRMC1, PHACTR1, PHF10, PHF11, PHGDH, PHKA1, PHKA2, PHLDB3, PHYHD1, PHYKPL, PI4K2B, PICALM, PIGF, PIGH, PIK3CB, PIK3R1, PIK3R5, PIM3, PIPOX, PISD, PITPNB, PITPNM2, PLA2G4C, PLA2G7, PLAAT2, PLCB1, PLCL2, PLD1, PLEKHA5, PLEKHF2, PLEKHG7, PLEKHH3, PLEKHJ1, PLGLB1, PLIN2, PLOD1, PLPP1, PLPP2, PLPP5, PLPP6, PLTP, PLVAP, PLXNA2, PLXNB1, PLXNB2, PMEPA1, PMS2, PNLIPRP3, PNP, PNPLA7, PODN, POLG, POLR1D, POLR1E, POLR2K, POLR2L, POLR3H, POMZP3, POP4, PPARG, PPARGC1B, PPDPFL, PPEF1, PPFIBP1, PPIAL4E, PPP1R2, PPP1R26, PPP1R3G, PPP1R8, PPP2R2C, PRAG1, PRG4, PRKAA1, PRKAB1, PRKACG, PRKAG3, PRKCA, PRKCE, PROS1, PRPF31, PRRC1, PRRC2C, PSD, PSKH1, PSMC3IP, PSMD6, PSME3, PSMG1, PSMG3, PTDSS2, PTER, PTGES3, PTK7, PTPRD, PTPRF, PTPRK, PTPRS, PTRH2, PUM3, PUS10, PUS7, PVALB, PXMP2, PXYLP1, PYCR2, PYGL, QKI, QPCT, QSOX1, QTGAL, R3HCC1L, RAB11FIP3, RAB11FIP4, RAB15, RAB27A, RAB3IP, RAB9B, RABGAP1L, RAD54L2, RAF1, RANBP3, RAP1GAP, RAPGEF1, RAPGEF6, RAPGEFL1, RAPH1, RASA3, RASSF10, RBP2, RBPJ, RBPMS, RC3H1, RCC1L, RDH10, RDH8, RECQL4, RECQL5, REST, RETSAT, REV3L, RFK, RFLNA, RGS22, RHBDF2, RHOU, RILP, RIN2, RINT1, RIOX1, RIPK4, RIPPLY2, RMND1, RNF115, RNF122, RNF128, RNF130, RNF146, RNF157, RNF19B, RNPC3, ROBO1, ROBO2, ROCK2, ROR1, RORA, RPA2, RPF1, RPF2, RPL7L1, RPP25L, RPS6KL1, RRAGD, RRP36, RRP7A, RRS1, RSAD1, RSL1D1, RSPH6A, RTN1, RTN3, RTRAF, RUSF1, RUVBL2, SACK1E, SACK1H, SALL1, SAMD4A, SARS1, SART1, SART3, SATB2, SAYSD1, SBNO2, SCAP, SCCPDH, SCRIB, SCRN2, SCYL1, SDAD1, SDC2, SDC4, SDF4, SDR16C5, SEC13, SEC16B, SEC22B, SEC61G, SELENBP1, SELENOI, SELENOP, SEMA4C, SEMA4G, SEPHS1, SERPINA4, SERPINB8, SERPIND1, SERPINF1, SERPINF2, SERPING1, SETSIP, SFR1, SFXN2, SGK2, SH3TC1, SHMT2, SHOC2, SHROOM2, SIAE, SIK2, SIPA1L2, SIPA1L3, SIRAL1, SIRT5, SLC12A4, SLC12A7, SLC12A9, SLC16A1, SLC16A13, SLC16A5, SLC16A6, SLC17A9, SLC19A1, SLC19A3, SLC20A1, SLC22A16, SLC22A17, SLC22A23, SLC24A5, SLC25A1, SLC25A10, SLC25A12, SLC25A29, SLC25A33, SLC25A36, SLC25A38, SLC25A6, SLC27A1, SLC27A6, SLC28A2, SLC29A1, SLC2A2, SLC2A3, SLC2A5, SLC2A9, SLC35D1, SLC35F2, SLC37A2, SLC37A4, SLC38A10, SLC38A3, SLC38A4, SLC39A13, SLC39A14, SLC39A4, SLC3A1, SLC43A1, SLC45A3, SLC47A2, SLC4A2, SLC4A7, SLC50A1, SLC5A10, SLC66A3, SLC67A1, SLC6A6, SLC6A9, SLC75A1, SLC7A1, SLC7A2, SLC7A3, SLC9A7, SLC9B2, SLCO2A1, SLMAP, SMAD3, SMAP1, SMARCD3, SMCO4, SMIM19, SMYD4, SMYD5, SNAPC4, SNRPA1, SNRPE, SNTA1, SNTB2, SNU13, SNX17, SNX20, SNX8, SOAT1, SOCS2, SOD3, SOX9, SP3, SPATA13, SPATS2, SPDL1, SPIRE1, SPOCK2, SPRED1, SPTBN2, SRA1, SREBF1, SREBF2, SRM, SRP14, SRP19, SRP72, SRRD, SRSF3, SRSF8, SSB, SSBP3, SSTR2, SSX2IP, ST3GAL2, ST3GAL5, ST6GAL2, STAC3, STAP2, STARD13, STAT3, STAT5A, STAU2, STIP1, STK26, STRIP2, STRN, STS, STX18, STXBP6, SUDS3, SUGCT, SULT1A4, SULT1C4, SUMO4, SURF1, SUSD6, TACR1, TAGLN3, TANC1, TANC2, TATDN3, TBC1D15, TBC1D32, TBL1XR1, TBL3, TCEANC2, TCF4, TCIM, TCTN2, TEAD1, TEF, TENT4A, TENT4B, TENT5A, TENT5B, TERF2IP, TEX264, TFRC, TGFBR1, THAP9, THG1L, THNSL2, THOP1, THPO, THRB, THSD1, THUMPD3, TICAM2, TIMM29, TINF2, TIPE1, TKFC, TLCD3A, TMA16, TMED5, TMEM135, TMEM167A, TMEM167B, TMEM183A, TMEM198, TMEM208, TMEM229A, TMEM230, TMEM263, TMEM45A, TMEM59, TMEM62, TMEM63B, TMEM68, TMEM82, TMEM86B, TMEM87B, TMPRSS2, TMT1A, TMTC2, TMX2, TNFAIP2, TNFRSF19, TOB1, TOM1, TOM1L2, TOMM70, TOP3B, TOX3, TP53BP1, TP53I11, TP53INP1, TPST1, TRAIP, TRAM2, TRAPPC6A, TRIB1, TRMT1, TRMT11, TRMT13, TRMT2A, TRNAU1AP, TRPC7, TRUB2, TSC2, TSKU, TSLIG3A, TSPAN15, TSPAN8, TSR1, TSR2, TTC14, TTC27, TTC31, TTC38, TTLL12, TTPAL, TTYH2, TVP23C-CDRT4, TXNRD1, TYMS, UBA5, UBAC2, UBALD1, UBFD1, UBL3, UBR3, UBXN2A, UCP1, UGP2, UGT1A1, UGT3A1, UMODL1, UMPS, UNG, UPB1, UPP1, URAD, USE1, USP14, USP53, UTP11, UTP3, UTP4, VANGL2, VARS1, VASH1, VASN, VCAM1, VEGFA, VEGFB, VEGFC, VIPR2, VPS13C, VPS13D, VPS45, WARS2, WASF1, WDR12, WDR36, WDR55, WDR77, WDR81, WFDC6, WHR1, WIPI1, XDH, XKR6, XPO4, XPR1, XTBD1, XYLB, YIPF1, YIPF2, YPEL1, YPEL5, ZBTB4, ZBTB49, ZC3H12B, ZC3H15, ZCCHC4, ZFC3H1, ZFHX4, ZFP92, ZFPL1, ZFYVE1, ZFYVE28, ZFYVE9, ZMIZ1, ZNF107, ZNF207, ZNF593, ZNHIT2, ZNHIT3, ZRANB2, ZSWIM5, ZSWIM6, ZXDB
